Paper: PMC11792853
Gene lists read by software from the paper's tables and supplementary files (Rummagene). Names were converted to human gene symbols, whatever the organism studied; row order is not kept.

Column: KONI_A_2460276_SM0315.xlsx-Sheet1-Protein_name
Genes (29): ADAM20, C11orf71, CDC20B, CEP295NL, CSNK1A1L, CT45A7, DCAF4L1, FANCA, FOXE3, GAPDHS, HNRNPCL4, HSF5, KIF24, KIF4B, LCA5L, MAGEB5, PABPC3, PAPOLB, PKMYT1, POTEE, RBMXL3, RIMBP3, RNF103-CHMP3, SAMD7, SIRPD, SKA3, STK31, TEX14, TTLL8
